Source: Rummagene, which extracts columns of genes from supplementary tables. Genes are given as human symbols even where the study used another organism, and not in the table's order.

Genes (24): AGR3 AHR ANKMY2 AOX1 BZW1 BZW2 C2orf69 EIF1 EIF2B1 EIF2S1 EIF2S2 EIF2S3 EIF3I EIF5 ETF1 FKBP8 KCTD18 LZTFL1 SNX13 SPATS2L TMEM43 TSPAN13 TYW5 UBP1
Column: Table5.DOCX-0-node1; Table5.DOCX-0-node2
Caption: Click here for additional data file

Genes (194): ABCE1 ACTL6A ACTR3 ADAM10 ADAM17 AGFG1 AGPS AIMP2 ALG3 ANO6 AP1G1 AP1S3 APH1A ARHGAP5 ARIH1 ARMC10 ASXL2 ATP11B ATP13A3 AVL9 BPNT2 BRIX1 BUB1 CAB39 CAPZA2 CBX3 CCT5 CCT6A CDC123 CDK7 CENPN CHCHD3 CKAP5 CKS1B CLNS1A CNIH1 COA4 COMMD2 COPB2 CPSF2 CREB1 CYB5B CYCS DAP3 DARS2 DCUN1D1 DDX18 DDX27 DEK DHODH DNAJC2 DR1 ECT2 EIF2A EIF2AK1 EIF2S1 EIF2S2 EIF3B EIF3M EIF4E EIF6 EMC8 ESYT2 EXT1 FARSB FASTKD4 FCF1 FNDC3B G2E3 GGCT GMPS GORASP2 GSPT1 GSS GTF2F2 GTPBP4 HDGF HEATR1 HMBS HMGXB4 HNRNPA3 HNRNPF HNRNPK HSPE1 IPO7 ITCH KARS1 KCMF1 KLF7 KPNA1 KPNA4 LNPK LRPPRC LSM5 MAPK6 MAPK8 MARCHF7 MIX23 MRPL3 MRPL30 MTCH2 MTDH MTHFD1 MTIF2 MTPN NAA15 NAA50 NCKAP1 NDUFS1 NIFK NMD3 NOB1 NOL10 NRAS NUCLEOLIN NUDT21 NUDT5 NUP160 NUP37 NUTF2 OLA1 OPA1 OSBPL3 PA2G4 PAICS PDCD10 PGM2 PHB1 PLK1 PPIA PPM1G PPP2CA PPP2R5E PPP4R2 PRIM2 PRPF40A PSMA2 PSMD7 PTBP3 PTMA RAB10 RAB6A RAC1 RAD23B RALB RBM12 RBM7 RNASEH1 RO60 RPE RRP9 SEC24A SELENOT SENP2 SF3B3 SF3B6 SLAIN2 SNRPD1 SNX6 SPTY2D1 TIMCC TIMM8A TMEM39A TMOD3 TNPO3 TOMM20 TOMM34 TOP1 TOX4 TPX2 TRA2B TRIP12 UBA6 UBE2D3 UBE2I UBQLN1 UCK2 UQCRC2 USP37 UTP14A UTP4 VDAC1 WDFY1 WDR12 WDR75 XPOT XRCC5 YME1L1 YWHAG YY1 ZDHHC9 ZFAND3 ZFP91 ZNF239
Column: Table4.DOCX-0-Gene_Symbol
Caption: Click here for additional data file

Paper: PMC9576853
